Paper: PMC9934407
Source: Rummagene, which extracts columns of genes from supplementary tables. Genes are given as human symbols even where the study used another organism, and not in the table's order.

Column: pbio.3001987.s022.xlsx-Sheet1-Unnamed_1
Caption: enriched in the ANKisoform2 sample, including ATAD3B/ATAD3A, SLC25A4/5/12/13, HAX1, and DNM1L (Fig 6F and **S6 Data**)  Enrichment analysis of mitochondrial proteins with OM, IMS, and IM location in the ANK and ANK-isoform1 samples.(XLSX)  Click here for additional data file
Genes (331): ABCB10, ABCB7, ABCB8, ACACB, ACAD11, ACAD9, ACSL1, ACSL3, ACSL4, ADCK1, AFG3L2, AGK, AGPAT4, AGPAT5, AIFM1, AK2, AKAP1, ALDH18A1, AMBRA1, APOO, APOOL, ARG1, ARL2, ARMC1, ATAD1, ATAD3A, ATAD3B, ATP5F1A, ATP5F1B, ATP5F1C, ATP5F1D, ATP5ME, ATP5MF, ATP5MG, ATP5MJ, ATP5MK, ATP5PB, ATP5PD, ATP5PO, AURKAIP1, BAK1, BAX, BCL2L11, BLOC1S1, BNIP3, BRI3BP, CAPN2, CAT, CCDC51, CDC25C, CDS2, CHCHD1, CHCHD2, CHCHD3, CHDH, CISD1, CISD2, CKMT1B, CLPB, CLPX, CLU, CNP, COA1, COASY, COQ3, COQ5, COX11, COX15, COX20, COX4I1, COX5A, COX5B, COX6A1, COX6B1, COX6C, COX7A2L, COXFA4, CPOX, CPS1, CPT1A, CPT2, CRLS1, CYB5B, CYB5R3, CYC1, DAP3, DHRS13, DNAJC11, DNAJC19, DNAJC30, DNM1L, DTYMK, ECSIT, EFHD1, ERAL1, EXD2, EXOG, FBXL4, FDXR, FECH, FKBP10, FOXRED1, FPGS, GADD45GIP1, GCAT, GK, GOLPH3, GOT2, GPAM, GPD2, GRPEL1, GRPEL2, GUF1, HADHA, HADHB, HAX1, HCCS, HIGD1A, HK1, HK2, HMOX1, HSPA9, HSPD1, HTRA2, IMMP1L, IMMP2L, IMMT, L2HGDH, LDHB, LETM1, LETMD1, LYN, MAIP1, MARCHF5, MAVS, MCU, MCUB, MFF, MFN1, MFN2, MGST1, MICOS13, MICU1, MICU2, MIEF1, MIEF2, MIGA1, MLXIP, MPC1, MPC2, MPV17, MPV17L2, MT-ATP6, MT-ATP8, MT-CO2, MT-CYB, MT-ND1, MT-ND2, MT-ND4, MT-ND5, MT-ND6, MTARC1, MTARC2, MTCH1, MTCH2, MTERF3, MTFP1, MTOR, MTX1, MTX2, NBR1, NDUFA1, NDUFA10, NDUFA11, NDUFA12, NDUFA13, NDUFA2, NDUFA5, NDUFA6, NDUFA8, NDUFA9, NDUFAB1, NDUFAF2, NDUFAF3, NDUFAF4, NDUFAF5, NDUFAF6, NDUFB1, NDUFB10, NDUFB11, NDUFB3, NDUFB4, NDUFB5, NDUFB7, NDUFB8, NDUFB9, NDUFC2, NDUFS1, NDUFS2, NDUFS3, NDUFS4, NDUFS5, NDUFS6, NDUFS7, NDUFV1, NDUFV2, NME1, NME4, NNT, NOA1, OMA1, OPA1, PAM16, PARL, PGAM5, PGRMC1, PGS1, PHB1, PHB2, PI4KB, PLA2G4A, PMPCA, PMPCB, PNPT1, PPOX, PPP1CC, PSEN1, PTCD3, PTPMT1, QTRT2, RAB11FIP5, RAB32, RAF1, RCC1L, RDH13, RHOT2, RMDN3, SAMM50, SDHA, SDHB, SDHC, SDHD, SFXN2, SH3GLB1, SHMT2, SIRT5, SLC25A1, SLC25A10, SLC25A11, SLC25A12, SLC25A13, SLC25A14, SLC25A19, SLC25A20, SLC25A21, SLC25A22, SLC25A23, SLC25A24, SLC25A25, SLC25A26, SLC25A28, SLC25A3, SLC25A30, SLC25A32, SLC25A33, SLC25A35, SLC25A38, SLC25A39, SLC25A4, SLC25A40, SLC25A46, SLC25A5, SLC25A51, SLC25A6, SLC27A1, SMDT1, SPART, SPG7, SPHK2, SPNS1, SQOR, STAT3, STING1, SUOX, SURF1, TAFAZZIN, TAMM41, TIMM10, TIMM10B, TIMM13, TIMM17A, TIMM17B, TIMM22, TIMM29, TIMM44, TIMM50, TIMM8A, TIMM8B, TIMM9, TIMMDC1, TMEM126A, TMEM126B, TMEM186, TMEM65, TMEM70, TOMM20, TOMM22, TOMM34, TOMM40, TOMM5, TOMM70, TRIM14, TSPO, TTC19, UCP2, ULK1, UQCC2, UQCR10, UQCRB, UQCRC1, UQCRC2, UQCRFS1, UQCRQ, USP30, VAT1, VDAC1, VDAC2, VDAC3, VPS13A, VPS13C, YME1L1

Column: pbio.3001987.s014.xlsx-Sheet1-Unnamed_1
Caption: sample, 934 mitochondrial proteins were significantly enriched in the ANK sample (Fig 6B and **S3 Table**)  The 24 enriched mitochondrial proteins highlighted in red in Fig 6B.(XLSX)  Click here for additional data file
Genes (24): ATAD3A, ATAD3B, CLPB, COX20, CYC1, HAX1, MICU1, MICU2, NDUFAF4, NDUFB7, OPA1, PARL, PHB1, PHB2, SLC25A23, SLC25A32, STOM, STOML2, TIMM21, TIMM22, TIMM23, TOMM22, TOMM70, TTC19

Column: pbio.3001987.s021.xlsx-Sheet1-Unnamed_1; pbio.3001987.s021.xlsx-Sheet2-GN02
Caption: proteins were significantly enriched in the ANK sample (Fig 6B and S3 Table and **S5 Data**)  Differential enrichment profile of mitochondrial proteins in the Strep/HA tagged ANK samples.Mitochondrial proteins were analyzed based on a stringent screening condition (p-value < 0.01 and Fold change > 4).(XLSX)  Click here for additional data file
Genes (1113): AARS1, AARS2, AASS, ABCB10, ABCB6, ABCB7, ABCB8, ABCD1, ABCD3, ABCE1, ABHD10, ABHD11, ABHD6, ACAA2, ACACA, ACACB, ACAD10, ACAD11, ACAD8, ACAD9, ACADL, ACADM, ACADS, ACADSB, ACADVL, ACAT1, ACAT2, ACBD3, ACO2, ACOT13, ACOT7, ACOT9, ACP6, ACSF2, ACSF3, ACSL1, ACSL3, ACSL4, ACSS1, ACSS3, ADCK1, ADH5, ADPRS, ADSS2, AFG1L, AFG2A, AFG3L2, AGK, AGPAT4, AGPAT5, AGPS, AGTPBP1, AHCYL1, AIFM1, AIFM2, AK2, AK3, AK4, AKAP1, AKAP10, AKAP8, AKT1, ALAS1, ALDH18A1, ALDH1B1, ALDH1L2, ALDH2, ALDH4A1, ALDH5A1, ALDH6A1, ALDH7A1, ALKBH1, AMACR, AMBRA1, AMMECR1, ANK2, ANTKMT, ANXA1, ANXA6, AP3B1, APEX1, APOO, APOOL, APP, ARAF, ARG1, ARG2, ARGLU1, ARL2, ARL2BP, ARMC1, ARMC10, ARMCX2, ARMCX3, ASPNAT, ATAD1, ATAD3A, ATAD3B, ATG13, ATG14, ATG4B, ATG4D, ATG5, ATG9A, ATP23, ATP5F1A, ATP5F1B, ATP5F1C, ATP5F1D, ATP5F1E, ATP5MC3, ATP5ME, ATP5MF, ATP5MG, ATP5MJ, ATP5PB, ATP5PD, ATP5PO, ATP7B, ATPAF1, ATPAF2, ATPSCKMT, ATXN3, AUH, BAG5, BAK1, BAX, BCAP31, BCAT2, BCKDHA, BCKDHB, BCKDK, BCL2L1, BCL2L11, BCL2L13, BCS1L, BECN1, BID, BLOC1S1, BLOC1S2, BNIP1, BNIP3, BOLA3, BPHL, BRAF, BRD8, BRI3BP, BSG, C10orf88, C1QBP, CALM3, CANX, CAPN1, CAPN2, CARD19, CARS2, CASP14, CASP8, CASP9, CAT, CBR4, CCAR2, CCDC51, CCDC90B, CCM2, CCNB1, CDC25C, CDK1, CDK5RAP1, CDKN2A, CDS2, CEBPZOS, CEP72, CFAP410, CHCHD2, CHCHD3, CHCHD4, CHCHD5, CHCHD6, CHDH, CHPF, CIAPIN1, CIBAR1, CISD1, CISD2, CISD3, CKB, CKMT1A, CLCC1, CLIC1, CLIC4, CLPB, CLPP, CLPX, CLU, CMC2, CNP, COA1, COA3, COA6, COA7, COASY, COQ10A, COQ10B, COQ3, COQ4, COQ5, COQ6, COQ8A, COQ8B, COQ9, COX11, COX14, COX15, COX16, COX18, COX20, COX4I1, COX5A, COX5B, COX6A1, COX6B1, COX6C, COX7A2, COX7A2L, COXFA4, CPNE3, CPOX, CPS1, CPT1A, CPT2, CREB1, CREBZF, CRLS1, CS, CYB5A, CYB5B, CYB5R1, CYB5R3, CYC1, CYCS, CYP1B1, CYP27C1, CYRIB, D2HGDH, DAP3, DARS2, DBT, DCAF8, DCTPP1, DDIT4, DDX1, DDX21, DDX28, DDX6, DGUOK, DHFR, DHODH, DHRS13, DHRS2, DHRS4, DHTKD1, DHX30, DHX32, DHX36, DIABLO, DIMT1, DIP2A, DISC1, DLAT, DLD, DLGAP5, DLST, DMAC2, DMAC2L, DMD, DNA2, DNAJA1, DNAJA3, DNAJC11, DNAJC19, DNAJC30, DNM1, DNM1L, DNM2, DTYMK, DUT, DYNLL1, DYNLT1, EARS2, ECH1, ECHDC2, ECHS1, ECI1, ECI2, ECSIT, EFHD1, EIF5B, ELAC2, ENDOG, ENOSF1, ENY2, ERAL1, ERN1, ETFA, ETFB, ETFDH, ETHE1, EXD2, EXOG, FADS1, FAHD1, FAM162A, FANCG, FARS2, FASTKD1, FASTKD2, FASTKD3, FASTKD4, FASTKD5, FBXL4, FBXO7, FDXR, FECH, FEN1, FIBP, FIS1, FKBP10, FKBP4, FKBP8, FLAD1, FMC1, FOXK2, FOXO3, FOXRED1, FPGS, FUNDC2, FYN, GADD45GIP1, GARS1, GATB, GATC, GBF1, GCAT, GCDH, GDAP1, GFER, GFM1, GFM2, GHITM, GIT1, GJA1, GK, GK5, GLDC, GLOD4, GLRX, GLRX5, GLS, GLS2, GLUD1, GLUL, GNPAT, GOLPH3, GOT2, GPAA1, GPAM, GPD2, GPN1, GPS2, GPX1, GPX4, GRAMD4, GRPEL1, GRPEL2, GRSF1, GSK3A, GSK3B, GSR, GSTK1, GSTP1, GTF3C4, GTPBP10, GTPBP3, GTPBP8, GUF1, HADH, HADHA, HADHB, HAGH, HARS1, HARS2, HAT1, HAUS3, HAX1, HCCS, HDHD5, HEATR1, HEMK1, HIBADH, HIBCH, HIGD1A, HIGD2A, HINT2, HIP1R, HJURP, HK1, HK2, HLCS, HMGCL, HMOX1, HOOK2, HSCB, HSD17B10, HSD17B8, HSDL1, HSDL2, HSP90AA1, HSP90AB1, HSPA13, HSPA1B, HSPA1L, HSPA4, HSPA5, HSPA9, HSPD1, HSPE1, HTRA2, HUWE1, IARS2, IBA57, IDE, IDH2, IDH3A, IDH3B, IDH3G, ILF3, IMMP1L, IMMP2L, IMMT, IREB2, IRF3, ISCA2, IVD, JARID2, KANK2, KARS1, KGD4, KIF1B, KIFBP, KLC2, KLC3, KYAT3, L2HGDH, LACTB, LACTB2, LARS2, LDHB, LETM1, LETMD1, LIAS, LIG1, LIG3, LIPT1, LIPT2, LOC102724023, LONP1, LPIN1, LRPPRC, LRRC59, LRRK2, LTAP1, LYN, LYRM4, LYRM7, MAIP1, MALSU1, MAP2K1, MAP2K2, MAPK1, MAPK14, MAPK3, MAPK9, MARCHF5, MARK2, MARS2, MAVS, MBOAT7, MCAT, MCCC1, MCCC2, MCL1, MCU, MCUB, MCUR1, MDH2, ME2, MECR, METTL13, METTL15, METTL17, METTL8, METTL9, MFF, MFN1, MFN2, MGME1, MGST1, MICOS13, MICU1, MICU2, MIEF1, MIEF2, MIGA1, MIGA2, MIMS1, MIMS2, MIPEP, MIX23, MLXIP, MLYCD, MMAA, MMAB, MMADHC, MMUT, MON2, MPC1, MPC2, MPG, MPST, MPV17, MPV17L2, MRM1, MRM2, MRM3, MRPL1, MRPL10, MRPL11, MRPL12, MRPL13, MRPL14, MRPL15, MRPL16, MRPL17, MRPL18, MRPL19, MRPL2, MRPL20, MRPL21, MRPL22, MRPL23, MRPL24, MRPL27, MRPL28, MRPL3, MRPL30, MRPL32, MRPL33, MRPL35, MRPL37, MRPL38, MRPL39, MRPL4, MRPL40, MRPL41, MRPL42, MRPL43, MRPL44, MRPL45, MRPL46, MRPL47, MRPL48, MRPL49, MRPL50, MRPL51, MRPL52, MRPL53, MRPL54, MRPL55, MRPL57, MRPL58, MRPL9, MRPS10, MRPS11, MRPS12, MRPS14, MRPS15, MRPS16, MRPS17, MRPS18A, MRPS18B, MRPS18C, MRPS2, MRPS21, MRPS22, MRPS23, MRPS24, MRPS25, MRPS26, MRPS27, MRPS28, MRPS30, MRPS31, MRPS33, MRPS34, MRPS35, MRPS5, MRPS6, MRPS7, MRPS9, MRS2, MSRB2, MSTO1, MT-ATP6, MT-ATP8, MT-CO1, MT-CO2, MT-CYB, MT-ND1, MT-ND2, MT-ND3, MT-ND4, MT-ND5, MTARC1, MTARC2, MTCH1, MTCH2, MTERF1, MTERF2, MTERF3, MTERF4, MTFMT, MTFP1, MTFR1, MTFR1L, MTFR2, MTG1, MTG2, MTHFD1, MTHFD1L, MTHFD2, MTHFS, MTIF2, MTO1, MTOR, MTPAP, MTRF1, MTX1, MTX2, MTX3, MUL1, MUTYH, MYCBP, MYG1, MYO19, NADK2, NAPG, NARS2, NAXE, NBR1, NCBP1, NCSTN, NDFIP2, NDUFA1, NDUFA10, NDUFA11, NDUFA12, NDUFA13, NDUFA2, NDUFA3, NDUFA5, NDUFA6, NDUFA7, NDUFA8, NDUFA9, NDUFAB1, NDUFAF1, NDUFAF2, NDUFAF3, NDUFAF4, NDUFAF5, NDUFAF6, NDUFAF7, NDUFB1, NDUFB10, NDUFB11, NDUFB3, NDUFB4, NDUFB5, NDUFB6, NDUFB7, NDUFB8, NDUFB9, NDUFC2, NDUFS1, NDUFS2, NDUFS3, NDUFS4, NDUFS5, NDUFS6, NDUFS7, NDUFS8, NDUFV1, NDUFV2, NDUFV3, NFKB1, NFS1, NFU1, NGDN, NGRN, NIPSNAP1, NIPSNAP2, NIPSNAP3A, NIT1, NLN, NLRX1, NME1, NME2, NME4, NME6, NMT1, NNT, NOA1, NOC3L, NOCT, NOL6, NOL7, NOS1AP, NR3C1, NRDC, NSUN2, NSUN3, NSUN4, NTHL1, NUBPL, NUDT6, NUDT8, OAT, OGDH, OGDHL, OGG1, OGT, OMA1, OPA1, OPA3, OSGEPL1, OXA1L, OXSM, P4HA1, PACS2, PALLD, PAM16, PARG, PARK7, PARL, PARP1, PARP9, PARS2, PC, PCCA, PCCB, PCF11, PCK2, PDE12, PDF, PDHA1, PDHB, PDHX, PDK1, PDK2, PDK3, PDP1, PDPR, PDSS2, PDZD8, PECR, PEMT, PET117, PEX11B, PEX5, PFDN2, PFDN4, PGAM5, PGRMC1, PGS1, PHB1, PHB2, PHYKPL, PI4K2A, PI4KB, PIN1, PINX1, PISD, PITRM1, PKM, PLD6, PLEC, PMPCA, PMPCB, PNKD, PNKP, PNPLA4, PNPLA8, PNPT1, POLDIP2, POLG, POLG2, POLR1G, POLRMT, PON2, POR, PPA2, PPIF, PPOX, PPP1CC, PPP2CA, PPP2R1A, PPP3CA, PPP3CC, PPP6C, PPTC7, PRDX3, PRDX5, PRDX6, PRELID1, PRELID3B, PRICKLE3, PRIMPOL, PRKACA, PRKCA, PRKCD, PRORP, PSEN1, PSEN2, PSMB4, PTCD1, PTCD2, PTCD3, PTEN, PTGES2, PTPMT1, PTPN1, PTPN11, PTRH2, PTS, PUS1, PUSL1, PXMP2, PYCR1, PYCR2, QARS1, QRSL1, QTRT1, QTRT2, RAB29, RAB32, RAB38, RAB7A, RACK1, RAD51, RAD51C, RAF1, RALA, RANBP2, RAP1GDS1, RARS2, RBFA, RCC1L, RDH13, REXO2, RHBDD1, RHOT1, RHOT2, RIPK1, RMDN2, RMDN3, RMND1, RNASEL, RPP14, RPS27A, RPS3, RPS6KB1, RPUSD3, RPUSD4, RRM1, RSAD1, RTN4IP1, RXRA, SACS, SAMM50, SARDH, SARS2, SCCPDH, SCO1, SCO2, SCP2, SDHA, SDHAF2, SDHAF3, SDHB, SDHC, SDHD, SECISBP2, SELENOO, SERAC1, SESN2, SFXN1, SFXN2, SFXN3, SFXN4, SFXN5, SH3GLB1, SHC1, SHMT2, SIRT1, SIRT2, SIRT3, SIRT5, SLC25A1, SLC25A10, SLC25A11, SLC25A12, SLC25A13, SLC25A14, SLC25A15, SLC25A16, SLC25A17, SLC25A19, SLC25A20, SLC25A21, SLC25A22, SLC25A23, SLC25A24, SLC25A25, SLC25A26, SLC25A28, SLC25A29, SLC25A3, SLC25A30, SLC25A32, SLC25A33, SLC25A35, SLC25A36, SLC25A38, SLC25A39, SLC25A4, SLC25A40, SLC25A42, SLC25A43, SLC25A44, SLC25A46, SLC25A5, SLC25A51, SLC25A53, SLC25A6, SLC27A1, SLC27A3, SLC35F6, SLC44A2, SLIRP, SMDT1, SMIM20, SMURF1, SNAP23, SORD, SPART, SPG7, SPHK2, SPNS1, SQOR, SQSTM1, SRI, SSBP1, STARD3, STARD7, STAT3, STOM, STOML2, STX17, STXBP1, SUCLA2, SUCLG1, SUCLG2, SUOX, SUPV3L1, SURF1, SYNE2, SYNJ2BP, TACO1, TAFAZZIN, TAMM41, TARDBP, TARS2, TCAIM, TCHP, TDRD7, TDRKH, TEFM, TEX10, TFAM, TFAP4, TFB1M, TFB2M, TFRC, TIGAR, TIMM10, TIMM10B, TIMM13, TIMM17A, TIMM17B, TIMM21, TIMM22, TIMM23, TIMM29, TIMM44, TIMM50, TIMM8A, TIMM8B, TIMM9, TIMMDC1, TK2, TMBIM6, TMEM102, TMEM11, TMEM126A, TMEM126B, TMEM143, TMEM14C, TMEM177, TMEM186, TMEM223, TMEM242, TMEM41B, TMEM65, TMEM70, TMLHE, TMX2, TNRC18, TOMM20, TOMM22, TOMM34, TOMM40, TOMM40L, TOMM5, TOMM7, TOMM70, TOP3A, TP53, TRAK1, TRAK2, TRAP1, TRIM14, TRIM24, TRIM39, TRMT10C, TRMT2B, TRMT61B, TRMU, TRNT1, TRUB1, TRUB2, TSFM, TST, TTC19, TUFM, TUSC3, TWNK, TXNIP, TXNRD1, TXNRD2, TYMS, UBA1, UBIAD1, UCP2, ULK1, UQCC1, UQCC2, UQCC3, UQCR10, UQCR11, UQCRB, UQCRC1, UQCRC2, UQCRFS1, UQCRH, UQCRQ, URI1, USP15, USP30, USP48, VARS2, VAT1, VDAC1, VDAC2, VDAC3, VPS13A, VPS13C, VPS35, VRK2, VWA8, WASF1, WDR26, WDR81, WWOX, XPC, XPNPEP3, XRCC3, YARS2, YJEFN3, YKT6, YME1L1, YRDC, ZNF205

Column: pbio.3001987.s023.xlsx-Figure_6E-Unnamed_1
Caption: (F). Proteins in the top 20 list (C) were heighted in red (S6 and **S7 Data**)  Enrichment analysis of mitochondrial proteins with OM, IMS, and IM location in the ANK and ANK-Δloop samples.(XLSX)  Click here for additional data file
Genes (372): ABCB10, ABCB7, ABCB8, ACACB, ACAD11, ACAD9, ACSL1, ACSL3, ACSL4, ADCK1, AFG3L2, AGK, AGPAT4, AGPAT5, AIFM1, AIFM2, AK2, AKAP1, ALAS1, ALDH18A1, AMBRA1, APOOL, ARG1, ARL2, ARMC1, ARMCX2, ATAD1, ATAD3A, ATAD3B, ATP5F1A, ATP5F1B, ATP5F1C, ATP5F1D, ATP5ME, ATP5MF, ATP5MG, ATP5MJ, ATP5MK, ATP5PB, ATP5PD, ATP5PO, AURKAIP1, BAK1, BAX, BCL2L11, BCS1L, BLOC1S1, BNIP3, BRI3BP, CAPN2, CAT, CCDC51, CDC25C, CDS2, CHCHD1, CHCHD2, CHCHD3, CHCHD4, CHCHD6, CHDH, CISD1, CISD2, CKMT1B, CLPB, CLPX, CLU, CNP, COA1, COA7, COASY, COQ3, COQ5, COQ6, COX11, COX15, COX20, COX4I1, COX5A, COX5B, COX6A1, COX6B1, COX6C, COX7A2L, COXFA4, CPOX, CPS1, CPT1A, CPT2, CRLS1, CYB5B, CYB5R3, CYC1, DAP3, DHRS13, DIABLO, DMAC1, DMD, DNAJC11, DNAJC19, DNAJC30, DNM1L, DTYMK, ECSIT, EFHD1, ERAL1, EXD2, EXOG, FBXL4, FDXR, FECH, FKBP10, FOXO3, FOXRED1, FPGS, GADD45GIP1, GCAT, GFER, GK, GOLPH3, GOT2, GPAM, GPD2, GRPEL1, GRPEL2, GUF1, HADHA, HADHB, HAX1, HCCS, HIGD1A, HK1, HK2, HMOX1, HSPA9, HSPD1, HTRA2, IMMP1L, IMMP2L, IMMT, L2HGDH, LDHB, LETM1, LETMD1, LYN, MAIP1, MARCHF5, MAVS, MCL1, MCU, MCUB, MFF, MFN1, MFN2, MGST1, MICOS13, MICU1, MICU2, MIEF1, MIEF2, MIGA1, MIMS2, MLXIP, MPC1, MPC2, MPV17, MPV17L2, MRS2, MSTO1, MT-ATP6, MT-ATP8, MT-CO1, MT-CO2, MT-CYB, MT-ND1, MT-ND2, MT-ND3, MT-ND4, MT-ND5, MT-ND6, MTARC1, MTARC2, MTCH1, MTCH2, MTERF3, MTFP1, MTOR, MTX1, MTX2, MYO19, NBR1, NDUFA1, NDUFA10, NDUFA11, NDUFA12, NDUFA13, NDUFA2, NDUFA5, NDUFA6, NDUFA8, NDUFA9, NDUFAB1, NDUFAF1, NDUFAF2, NDUFAF3, NDUFAF4, NDUFAF5, NDUFAF6, NDUFB1, NDUFB10, NDUFB11, NDUFB3, NDUFB4, NDUFB5, NDUFB6, NDUFB7, NDUFB8, NDUFB9, NDUFC2, NDUFS1, NDUFS2, NDUFS3, NDUFS4, NDUFS5, NDUFS6, NDUFS7, NDUFS8, NDUFV1, NDUFV2, NIPSNAP2, NLRX1, NME1, NME4, NNT, NOA1, OMA1, OPA1, PAM16, PARL, PGAM5, PGRMC1, PGS1, PHB1, PHB2, PI4KB, PLA2G4A, PLD6, PLEC, PMPCA, PMPCB, PNPT1, PPOX, PPP1CC, PSEN1, PTCD3, PTPMT1, QTRT2, RAB11FIP5, RAB32, RAF1, RCC1L, RDH13, RHOT1, RHOT2, RMDN3, SAMM50, SDHA, SDHB, SDHC, SDHD, SFXN2, SH3GLB1, SHMT2, SIRT5, SLC25A1, SLC25A10, SLC25A11, SLC25A12, SLC25A13, SLC25A14, SLC25A15, SLC25A16, SLC25A17, SLC25A19, SLC25A20, SLC25A21, SLC25A22, SLC25A23, SLC25A24, SLC25A25, SLC25A26, SLC25A28, SLC25A29, SLC25A3, SLC25A30, SLC25A32, SLC25A33, SLC25A35, SLC25A36, SLC25A38, SLC25A39, SLC25A4, SLC25A40, SLC25A42, SLC25A46, SLC25A5, SLC25A51, SLC25A53, SLC25A6, SLC27A1, SMDT1, SPART, SPG7, SPHK2, SPNS1, SQOR, STARD7, STAT3, STING1, STOML2, SUOX, SURF1, TAFAZZIN, TAMM41, TIMM10, TIMM10B, TIMM13, TIMM17A, TIMM17B, TIMM21, TIMM22, TIMM23, TIMM29, TIMM44, TIMM50, TIMM8A, TIMM8B, TIMM9, TIMMDC1, TMEM126A, TMEM126B, TMEM186, TMEM242, TMEM65, TMEM70, TOMM20, TOMM22, TOMM34, TOMM40, TOMM5, TOMM70, TRAP1, TRIM14, TSPO, TTC19, UCP2, ULK1, UQCC2, UQCR10, UQCRB, UQCRC1, UQCRC2, UQCRFS1, UQCRH, UQCRQ, USP30, VAT1, VDAC1, VDAC2, VDAC3, VPS13A, VPS13C, YME1L1

Column: pbio.3001987.s015.xlsx-Sheet1-Unnamed_1
Caption: out in the top 20 list, including HAX1, OPA1, and AGK (Fig 6C and **S4 Table**)  Top 20 abundant and highly enriched mitochondrial proteins located in the OM, IMS, and IM.(XLSX)  Click here for additional data file
Genes (380): ABCB10, ABCB6, ABCB7, ABCB8, ACAD11, ACAD9, ACSL1, ACSL3, ACSL4, ADCK1, AFG3L2, AGK, AGPAT4, AGPAT5, AIFM1, AIFM2, AK2, AKAP1, ALAS1, ALDH18A1, AMBRA1, APOO, APOOL, ARL2, ARL2BP, ARMC1, ARMCX2, ARMCX3, ATAD1, ATAD3A, ATAD3B, ATP5F1A, ATP5F1B, ATP5F1C, ATP5F1D, ATP5F1E, ATP5ME, ATP5MF, ATP5MG, ATP5MJ, ATP5PB, ATP5PD, ATP5PO, BAK1, BAX, BCL2L1, BCS1L, BID, BLOC1S1, BNIP3, BPHL, BRI3BP, CAPN2, CASP8, CCDC51, CDC25C, CDS2, CHCHD2, CHCHD3, CHCHD6, CHDH, CIAPIN1, CIBAR1, CISD1, CKMT1A, CLPB, CLPX, CNP, COA1, COA3, COA6, COA7, COASY, COQ10A, COQ10B, COQ3, COQ5, COQ6, COX11, COX15, COX16, COX18, COX20, COX6A1, COX6C, COX7A2L, COXFA4, CPOX, CPS1, CPT1A, CRLS1, CYB5B, CYC1, CYCS, DHODH, DHRS13, DIABLO, DMAC2L, DMD, DNAJC11, DNAJC19, DNM1L, ECSIT, ENDOG, ERAL1, ETFDH, EXD2, EXOG, FBXL4, FDXR, FECH, FIS1, FKBP10, FOXO3, FOXRED1, FPGS, FUNDC2, GADD45GIP1, GCAT, GDAP1, GFER, GHITM, GK, GOLPH3, GPAM, GPD2, GRPEL1, GRPEL2, GUF1, HADHA, HADHB, HAX1, HCCS, HK1, HK2, HMOX1, IMMP1L, IMMP2L, IMMT, L2HGDH, LDHB, LETM1, LETMD1, LRRK2, LYN, MAIP1, MARCHF5, MAVS, MCL1, MCU, MCUB, MCUR1, MFN1, MFN2, MGST1, MICOS13, MICU1, MICU2, MIEF1, MIEF2, MIGA2, MIMS2, MIX23, MLXIP, MPC1, MPC2, MPV17, MPV17L2, MRPL58, MRS2, MSTO1, MT-ATP6, MT-ATP8, MT-CO2, MT-CYB, MT-ND1, MT-ND2, MT-ND3, MT-ND4, MT-ND5, MTARC1, MTARC2, MTCH1, MTCH2, MTERF3, MTFP1, MTOR, MTX1, MTX2, MUL1, MYO19, NBR1, NDUFA10, NDUFA11, NDUFA12, NDUFA13, NDUFA2, NDUFA3, NDUFA5, NDUFA6, NDUFA7, NDUFA8, NDUFA9, NDUFAB1, NDUFAF1, NDUFAF3, NDUFAF4, NDUFAF5, NDUFAF6, NDUFB1, NDUFB10, NDUFB11, NDUFB3, NDUFB4, NDUFB5, NDUFB7, NDUFB9, NDUFC2, NDUFS1, NDUFS2, NDUFS3, NDUFS4, NDUFS5, NDUFS6, NDUFS7, NDUFS8, NDUFV1, NDUFV2, NDUFV3, NIPSNAP2, NLRX1, NME1, NME4, NNT, NOA1, OMA1, OPA1, OXA1L, PAM16, PARL, PGAM5, PGRMC1, PGS1, PHB1, PHB2, PI4KB, PISD, PLD6, PLEC, PMPCA, PMPCB, PNPT1, PPOX, PPP1CC, PRELID1, PSEN1, PSEN2, PTCD3, PTPMT1, QTRT2, RAB32, RAF1, RCC1L, RDH13, REXO2, RHOT1, RHOT2, RMDN3, SAMM50, SCO1, SCO2, SDHA, SDHAF3, SDHB, SDHC, SDHD, SFXN1, SFXN2, SFXN3, SFXN4, SFXN5, SH3GLB1, SIRT5, SLC25A1, SLC25A10, SLC25A11, SLC25A12, SLC25A13, SLC25A14, SLC25A16, SLC25A17, SLC25A19, SLC25A20, SLC25A21, SLC25A22, SLC25A23, SLC25A24, SLC25A25, SLC25A28, SLC25A29, SLC25A3, SLC25A30, SLC25A32, SLC25A33, SLC25A35, SLC25A36, SLC25A39, SLC25A4, SLC25A42, SLC25A46, SLC25A5, SLC25A51, SLC25A53, SLC25A6, SLC27A1, SMDT1, SMIM20, SPART, SPG7, SPHK2, SQOR, STARD7, STAT3, STOML2, SUOX, SURF1, SYNJ2BP, TAFAZZIN, TAMM41, TIGAR, TIMM10, TIMM10B, TIMM13, TIMM17A, TIMM17B, TIMM21, TIMM22, TIMM23, TIMM44, TIMM50, TIMM8A, TIMM8B, TIMM9, TIMMDC1, TMEM11, TMEM126A, TMEM126B, TMEM177, TMEM186, TMEM65, TMEM70, TOMM20, TOMM22, TOMM40, TOMM40L, TOMM5, TOMM7, TOMM70, TRIM14, TTC19, TYMS, UCP2, ULK1, UQCC1, UQCC2, UQCC3, UQCR10, UQCR11, UQCRC1, UQCRC2, UQCRFS1, UQCRQ, USP30, VDAC1, VDAC2, VDAC3, VPS13A, VPS13C, WASF1, YME1L1
